Paper: PMC8934257
Source: Rummagene, which extracts columns of genes from supplementary tables. Genes are given as human symbols even where the study used another organism, and not in the table's order.

Column: v1.xml-Table_1-Gene_name
Genes (11): BIRC5 BUB1 CCND1 CDC20 CDC25B FBXO5 GMNN MYC ORC6 PTTG1 RRM2
